Paper: PMC7588414
Source: Rummagene, which extracts columns of genes from supplementary tables. Genes are given as human symbols even where the study used another organism, and not in the table's order.

Column: 41419_2020_3119_MOESM9_ESM.xlsx-TableS3-Target
Caption: in transcript analysis. RNA was extracted using the NZY Total RNA Isolation kit (Nzytech, MB1**3**)  Table S3
Genes (20): DSP, ZEB1, VIM, ZEB2, CTNNB1, SNAI1, GJB2, OCLN, CDH2, COL1A1, GJA1, SNAI2, GJB3, ACTA2, CDH1, TJP1, TWIST1, FN1, KRT18, CLDN1
